Paper: PMC9636429 (part 3 of 5)
Source: Rummagene, which extracts columns of genes from supplementary tables. Genes are given as human symbols even where the study used another organism, and not in the table's order.

Column: mmc7.xlsx-E6_vs_E8-Table_S6_List_of_significant_DEGs_identified_by_pairwise_comparison_between_the_male_PGCs_isolated_at_E2_5_E6_and_E8
Caption: Supplementary data 7
Genes (1909): SEMA6A IDH3B CRMP1 SET CAB39 EXT2 PAWR OGDHL GOLT1B TDRD7 RAE1 SHTN1 RCOR3 DNAJC12 CBLL1 RPL8 LCMT1 RRP15 IMPDH2 MT-ND6 SPCS3 DHX40 COL1A1 SCX RETREG1 CYRIA CDCP1 CERK SMPDL3A ITGB1BP1 LAP3 UBE2D2 APBA2 GLRX2 AGA B2M NT5DC2 SLC5A6 YPEL1 SMIM20 GPC4 HSD17B4 DNAJA4 UGGT2 ZFAND1 TERB1 EIF3H AEBP1 PHAX WDR55 ARID3B IFT172 PDLIM5 KIF1A SNTB1 NME2 COQ3 COTL1 SNX12 AKAP12 AP2M1 RBM14 ACAT2 METAP2 CPLANE1 SNX4 FAM3C BORCS7 COX20 MRGBP SCOC CEP350 AIDA PDPK1 SPDYA SMAD5 TMED7 ADGRG1 HVCN1 BZW1 UTP11 SFI1 THAP5 IFT80 EPS15 FST MYCBP2 LRP2BP SYNGR2 COG5 TMEM240 ACYP1 AIMP1 G6PC3 ENDOV KIAA1671 AGRN RAB6A PRKAR2A ASMTL GINM1 METRNL COL4A2 CLVS2 LRRC42 ARG2 GIT1 SREK1 NR1H3 FAIM HIPK2 VPS39 NPEPL1 F3 HHEX ROR2 THYN1 MYO18A CSRNP3 CCDC112 CBLN2 MPZL3 MAK16 STIM2 TADA3 HSF2 PLEKHB2 MOXD1 ERRFI1 ARHGEF12 CLXN MAFK ZFAND5 AGTRAP RTN1 P4HA1 FOCAD GLDC DNAJC24 RAX VPS18 DNAJC10 MRPS21 RRAGD SEPTIN10 APLP2 TEAD4 IFT52 PPFIA1 UBL5 BBS4 LANCL1 FKBP14 CCNE1 PCBD1 TM7SF3 SIAH1 CSNK2A1 ATAD2B CACNA1G TMEM131L PCCB HMGCLL1 NCBP2 FGF13 EIF4B POLR2L PID1 WASHC5 FUT9 TP63 VPS26A RNF114 RIMBP2 FRRS1 PACS2 RPA2 PPA2 MRPL16 PLEKHA7 AK2 SP9 ASPNAT PAIP1 LIPT1 SYT11 CNRIP1 ZNF518B YTHDF2 MED7 IER3IP1 TGFBR1 POT1 CBY1 CHIC2 KMT2E CUEDC1 SPARC RAB15 TSPAN6 FH SLC52A3 AK1 RAD21 GAS6 TOP2B FBXO22 PTS RPL36 RSRP1 BCHE CETN1 CDK17 NHERF1 MCC UBE2L3 RPL22 NPM2 TXNRD2 RPL21 UQCRC1 RBBP8 GALNT6 TCAIM CDH13 PDGFA CROT SAMTOR TLE4 ABHD4 CIAO3 ATP5MK ZBTB38 CCDC191 SPRTN POGLUT2 SUPT5H CDH4 USP44 PSMA6 PRKD1 ABHD11 RUFY3 FOS IARS1 WDCP TDRD15 GUCY1B1 RAB3GAP1 SGMS1 MORN4 DUSP4 BBOX1 PPP1R3B UCHL1 MAEL SRGAP1 STRN3 ATP5F1B MRPS14 SLC46A3 EXOC1 ATP1B3 DYNLL2 MLF2 NDUFB10 PLEKHA3 MBNL1 WDR70 MACROH2A2 RASEF STK40 SH3BP5 DKC1 TADA1 RAP1B RHOU PANK1 TDRP RDH10 PTBP1 REV1 MYLIP MT-CO2 FKBP11 APELA INSIG1 CEP20 DDX27 KIF26B COA5 MED10 METTL3 GCC2 DPYS LARP7 PMEPA1 ARMC7 ARID1B PSMC5 ADSS2 VPS37D LFNG EIF2D MEF2D ZNF512B CDK6 KLF7 FBXO7 LRP1B TNS1 USP6NL LRRC8B CD9 FYCO1 INPP5K MT-ND2 STARD4 PAFAH1B2 PYROXD1 EPB41 NSMCE2 RALGPS2 ABCC1 TBCA MYO5A RALGAPA1 CMAS FIGNL1 ID3 SETX PPM1D CRLF1 ARAP2 DYNC2LI1 CHST10 DNMT1 WLS PYGO2 MICOS10 MND1 NHP2 RPL37A PPA1 THNSL2 LIMA1 ADGRG2 SENP8 SEMA3F ZFP36L1 RABEP1 THBS1 RBP5 MRPS18A RERGL ATP5MJ RPIA IQGAP2 ASB16 PDAP1 GLG1 DPYSL3 STK3 CFAP36 PAFAH1B1 MARCHF3 UTP3 SSR1 SCAPER PSEN1 MBLAC2 SFXN1 CPNE3 SLC25A4 CREB3 STRBP OMA1 TNFAIP1 BTF3 PIGBOS1 ANKRD44 HABP4 FYN CKAP2L SREBF1 P4HA2 RNF168 CILK1 TKT SGCB GATD3 LRRCC1 GJB1 BICD2 GDI1 USP48 PPP2R2A OGFOD1 STON1 HPDL UBA52 HNRNPD NPM3 MT-ND3 GNE CXCR4 HTRA1 SEPSECS GNPDA1 HIGD1C GLRX5 FAF2 OTULINL CSNK2A2 ARL4A HSD17B7 TFAP2C TIMMDC1 MIPEP THEM4 MRPL23 CACNG5 TMEM141 RLF ITGB5 DKK3 PSMG2 TMEM11 SUCLA2 NOP58 MTMR1 NR3C2 BBS7 TSPAN14 BNIP3 DPYD MBD3 CPN1 RIDA CHL1 TMEM50B FAM241A MZT1 SLIT1 CCDC186 PGF WDR72 FAT3 EOMES VLDLR POLR2D UEVLD CTH HTR7 DPYSL2 HAGH EXOC5 RWDD4 IRF2 TULP3 KCNK1 FZD3 NTRK3 CRACR2B MDFIC SRF NSUN3 LIAS AMOT IFRD1 DUSP19 COX14 CDH20 TMEM150C HERC2 KMT5B PKIB SLC35E2B GNPDA2 COBL ZAR1L IDUA TOMM22 CD200 ATF1 DDX17 ARFGAP3 SEPTIN11 ETV5 JUN ZEB1 STAMBPL1 CNBP ZUP1 WDR35 ACOT9 MT-ND4L JPH1 SFRP2 NBL1 FABP3 ORAI1 RUFY1 RASL11B TARBP1 PGRMC2 ASXL3 ENO1 ATP7A DTWD1 MIB1 EED WDR53 RRM2B ABTB1 UGT8 TSLIG3A SH3GL3 DCLRE1A YIPF5 TBL1XR1 XPA ALCAM SMIM7 PSMA5 CTSZ SLC2A13 ENDOG RYBP SLC16A10 UQCR11 SEC22A MSANTD3 EPS15L1 MACIR NIFK MYL12A TMEM243 STOML2 CCPG1 POLR2I RSPH9 CEP95 FBXL8 ZNF644 DDX5 LY75 PLK1 CLN6 PTP4A2 LCLAT1 USP40 NOLC1 COG6 DENND10 RPL7 CSTF2 RIMOC1 C9orf85 MTMR3 CRYZL1 MRPL32 SDHAF4 GPD2 FKBP1B HNRNPH2 RNASEK SELENOS CPM YIPF3 PTPRS ABHD10 THNSL1 MAP2K1 GNG2 SAR1A CFLAR ARL9 FRZB TPM2 TSEN2 PLPPR1 EIF4A3 IFT74 RPL38 RPL11 BYSL CLK4 CCP110 TMEM120B GTSF1 CCDC6 ARHGEF9 PES1 MINDY3 SEC11A HERPUD1 SEC61G SMARCA2 GM2A UHRF1 NFKBIA USP28 FHOD3 LRRC45 RPS28 MYL9 DMXL1 BRSK1 GLRX3 GPHRA GABARAPL1 OTUB1 KIAA0319L RPS21 DNAH1 STUB1 RBBP4 BLTP2 UBE2S FGF12 NDRG3 RAB9A GLB1 WDR43 PDS5B TERF2IP NUBP2 NTM PARP9 ISCA1 LRRFIP2 VOPP1 COL3A1 GCAT OPA3 STMP1 C1QBP CCNI CCDC171 PFKL GRK3 FABP7 RASSF9 FSCN1 SDR42E1 DACH2 CUEDC2 TRMT6 BAG3 ITPK1 RFC5 COMMD7 GRAMD1C HSPA8 ZMYND19 EIF2S1 RPL6 SPAG9 RBBP6 TSPAN13 CNIH4 UMPS CETN2 M1AP ISOC2 ACBD5 HSPH1 EP300 NANOS1 EEF2 USP13 MYL3 WDR12 TTPAL ROBO1 ZFHX4 PHKB BTBD17 SYNDIG1 ESRP2 EAF2 MARK3 NUCLEOLIN SIGMAR1 GSTT1 LGI3 LIFR MARCKSL1 ORC2 KBTBD4 UBE2E2 YES1 FAM168B NDUFA1 ATP1B1 CHODL PDLIM1 NEK9 ING2 PGAM1 ABITRAM EIF3F LBH TRUB1 SH3GL2 PDSS1 FTSJ3 PDCD4 BAHCC1 SCG5 SHISAL2A SUMO3 MTMR6 SPON1 SRPK2 LSM5 BRD2 DZIP1 KCNG2 RNF141 FMN1 PLAC8L1 KIDINS220 NPL NFATC1 DHFR FN3KRP FTL CUL4B TAX1BP3 DYNC1LI1 ATP10D SYAP1 FAM174A DUSP1 USP8 MT-ATP6 HP1BP3 PPP1R9A FLNB ARFGEF2 RPL35A RSL24D1 PACRGL CD38 HMG20A H2AZ1 MSN FOXG1 BMP7 PPP1CA DNAJB14 CCNJ ZBTB2 HECTD1 GABARAPL2 BDP1 TTYH2 ARPC5L UROS PRELID1 UBXN2B PFKP SLC68A1 DEGS1 CC2D1B CDH1 UBE2W RPS26 NOP56 NUDT21 GOLGA7 PSMA4 RAB11FIP1 TBC1D12 SYNE2 MSX1 AIG1 MT-ND5 CYB5B TMEM220 REPS1 METTL6 NRK MTOR ID2 TESC HECTD4 CKAP5 ABCB10 CCDC88A SPTSSB PNPLA4 PHF14 FSTL1 RPP30 USP34 EXOC4 BLVRA LHFPL5 GGPS1 OLA1 GABPA ABHD17B HSDL2 NECTIN1 TOP1 CTPS2 WDR45B HSD17B10 FAM13A NAIF1 MKNK1 DENND5B VCF1 FBRSL1 PITX2 CMTM3 ANKIB1 KRIT1 ITGB1 WDR76 LRRK2 DCTD TMCO1 CAB39L CPSF6 SLMAP PHLDA2 CTXN2 SLC4A3 CFAP20DC ACVR2A OSBPL5 CDH18 ANKRD26 DNAJC18 PDE10A TM9SF3 UBE2O FUBP3 TMEM237 SLC16A14 GKAP1 PMEL UFSP2 DOCK7 NUDT16L1 CNOT12 HPCAL1 ABL2 IFT122 SAT1 USPL1 SLIRP TCF7L2 FDX1 CD24 APIP ARID2 ORC1 NOB1 APRT TOX3 WRN FGF8 AHSA1 MSL3 UBE2D3 PNISR ZNF326 MED21 LPAR2 VTN PNO1 GPATCH11 RBM11 NEGR1 CHMP2B BCL7A PPIA POLA1 VIM NPAS3 PALD1 RDX SUCLG1 PLK3 PLPPR5 ANXA11 DDX18 TFAP2A CLGN GLT1D1 SMARCA1 ATP6AP1 RCL1 UTP20 THOC7 LRRTM4 CDON NPTX2 SLK UNC5C SLC2A14 KCTD8 AGXT2 AP3S2 NRSN1 RAB1B GTF2H1 EIF2S2 PALS1 GALM FGD3 SGK3 ID4 PTPRK ACYP2 KRAS TTYH3 GSR CDO1 RMI1 TLN1 TPP2 MRPL44 TBXA2R MRPS12 PFN2 DDX51 PARP16 RASSF2 SNRPN SLC10A4 CAPN10 SLC4A7 JAK3 SRSF2 PAK1 EXOSC2 SLC35E3 LRRC61 NHEJ1 HEATR5A MPV17 LEF1 SLC16A1 MAP3K7 MTA3 GET4 EHHADH NMB SRSF11 GADD45G CDC37 ARID4B MAP2K5 PARD3B FANCL RWDD2B SAP30 TRABD2B NUFIP1 CCDC92 NSF TBC1D14 TUBA1A RTTN MED27 XPC ALDOC TIMP3 ADAM17 EPC2 PHOSPHO1 RAB24 ANKRD17 COL4A1 MT-ND4 ANAPC7 RUNX1T1 TIMP2 PCYT2 FKBP8 PKIA GCHFR EIF3E ZNF800 PLOD2 ERMN ERCC5 ANAPC1 LITAF ZNF711 TBL2 SMC5 FLOT2 ALDH1L2 PSTK RAB4A SLC39A11 TMED5 ATP6V1D PHB1 MYF6 DLG1 NFASC DDRGK1 CPNE2 AKAP9 EIF2B2 IGFBP2 TANGO6 PIK3C3 HORMAD1 HES5 SMO PWWP2A COMMD3 TMEM61 RHOBTB1 PSMD14 ABL1 RPP25L TIMM44 EGR2 GPATCH4 MAPK1IP1L PDCL PARP1 WNK2 ATP1A1 SOX5 LIPT2 MEA1 SFT2D1 NTS TMEM68 DEDD EPB41L5 APEH RNF41 PTGR2 XPR1 SECISBP2L PENK DLD TUBA1B DBI MDN1 CDC42SE2 UQCRQ ZNF593 RREB1 PDGFD DGKZ SNW1 C10orf88 DYNC1LI2 MT3 KDM5A CIB4 RABGAP1L CRLS1 SHLD2 BLOC1S6 TCEANC DIXDC1 ASRGL1 SERBP1 RAMP3 NTNG1 SULT4A1 TPPP ARPC2 PHF2 ANAPC4 KHK GPATCH3 YWHAZ RABIF AHCTF1 LRSAM1 SLC18B1 CKAP4 BRMS1L PEF1 TAF3 RPL37 SCRN3 MT-CO1 MON2 TMEM115 AGK CALML4 CA9 SNAI1 SCRN1 JAGN1 ZC3H7A POMP SLC25A3 TFEB PTRHD1 ARL6IP5 MET ARFGAP1 PKLR E2F8 MAD2L1 SPPL2A MSH2 BZW2 DOK5 EXD1 PCMTD2 AHI1 UBAC1 MID1IP1 OST4 BLOC1S2 ETV1 LDHA SFRP1 ZNF704 ROMO1 SERPINB6 ISOC1 BCAP31 OSBPL9 MYLK DRD4 LPP HELLS PSMD6 GDAP2 LONP2 LRBA TBC1D5 LIN7C RGS3 TSPAN15 TTF1 TMSB15B HS1BP3 SPOPL PLCXD3 MYCN ACVR1 MAP6 ENC1 NR6A1 RNASET2 MAP1A ORC4 ALKAL2 TMBIM6 GNS ID1 OAZ1 ZNF521 UBE2I PINK1 PPP1R26 EVL TPI1 DUSP5 VPS41 NRXN1 DIPK1B CNN3 NDFIP1 NECTIN3 TLN2 ACSL1 GAPVD1 DNAJC13 TUT7 ATP2B1 LYRM4 TPRG1L BTD IFT54 AMN1 DOCK2 DNAAF1 HOMER2 NDRG1 HLF GOLGA4 GLCCI1 ANXA2 ALDH1A2 BSG RTCA AHCY RUNX2 ZC3HAV1 MVB12B HES1 SLX4IP GAD1 DCAF12L2 IRX3 KCNK12 HEATR3 ARMC3 FAM162A PDHX NUB1 AGO1 UNC13B EDEM3 PPIF DHX38 HDGFL3 KCNK5 DYNC2H1 SDF2 SAXO6 ARFIP2 NKIRAS2 DUSP6 TBC1D22A WRNIP1 NLRP3 NIPAL1 REEP3 MRPS24 SPC25 ABCF3 VCPKMT PTGES3L CEP192 RAC1 PPIP5K2 LURAP1L ALYREF RAB14 CHRNA4 ZFHX3 FGFR4 NAPG RAD23A PLCL2 DSP ESRRG STK31 TVP23A NCBP3 PSMD13 AKR7L CREB3L2 VPS26C AGTR1 MTX2 FDXACB1 KPNA4 NPM1 ZEB2 SMAD1 RNLS LMO7 MOB2 DAZL RPS19 USP45 WHAMM DDHD1 LIMS1 SVIL TRIM37 MFSD11 RAI14 NEUROG1 FBXO48 GOLGB1 ABRAXAS1 WWP1 SVIP DRG2 LCA5 PPP1R21 FIBIN CALM1 MALSU1 CPLANE2 CRELD1 RBMS1 TST TMEM164 PPP4R2 S1PR3 BTBD7 NKX2-3 BECN1 SENP6 TMEM35A KIF27 MBNL3 PYCR1 EFNB1 CLDND1 LYRM2 P4HB OXR1 CTBP1 SMC6 MAP2K2 TTC33 SYNM DLX5 SESTD1 EML3 OGDH NMU EMP2 IFIH1 LLPH DNAAF4 HTR1B DPH5 AUH HYOU1 SSR2 PSMG4 CUL2 ASZ1 METAP1 CLSTN1 WDR1 TMEM41A GXYLT1 VPS8 EBF2 B3GAT2 MIX23 TAX1BP1 ATP2A2 NKAIN4 PPCS IL1RAPL2 TAPT1 ATPAF1 QPCTL LCA5L NFIA MOV10L1 BCL2 WDR20 PPIL4 DYNC1H1 B3GNT4 ARHGDIA SMCO4 CALCRL EMB SLC35H1 MTFR2 IFT88 PI4K2B TNNC1 MID1 COX7A2L GSDME THUMPD2 AKIRIN2 CDCA7L TOPBP1 PTGR1 ITGAV IPO5 CYB5D2 FBXO32 CHRDL1 NEK3 SCNN1B CREM ITPR1 MRPL17 CENPC TDRD9 RPS27L RPP38 COPE LASP1 SOX21 GNAI3 HSPE1 ATRNL1 S100A11 SNRPD1 FNBP1 TOM1L2 PCBP2 ZHX2 NELFA ERC2 SETD6 SH2D6 HSP90AA1 EIF3I PRXL2A RLN3 PCID2 TOMM7 LRIG3 EIF4EBP2 ANK3 EPDR1 BIRC6 CCDC18 WDR91 TCP11L1 DLX2 GNAI2 FAM177A1 OSBPL6 CNIH1 TMPO TNFSF10 NDUFA6 CLTA ELP1 TMEM132C EIF4EBP1 TPRKB NCOR2 STXBP4 PI4KA MPPED1 MFGE8 DAD1 MDK CENPX GNG10 C1orf174 MED28 CADM1 CEP15 ASS1 G3BP1 NADK BTG1 TBK1 CD47 PRSS12 ATM SOX11 LRRC59 EFR3A EFCAB14 NIBAN1 LSAMP COMMD9 EWSR1 PABIR1 TMEM233 TAF2 MLLT3 RAB11B TUBB2B ARL5B TMEM135 RNF138 NIF3L1 FBXO25 RYR3 CARNMT1 UBE2E3 COMMD2 MYC MTUS1 UGP2 ECI2 SDHB OSBPL1A MDH2 TUBB6 FUCA1 YWHAE RARA SGK1 DDB2 HNRNPH3 RFX3 DNAJC17 CDK2AP1 SEC61A2 NFX1 TMF1 ELMO1 DAB2IP XPO1 UXS1 MTMR8 POLR1B NUDT13 PGK2 MEAF6 UCHL5 ACADL ETFDH ZNF451 TBC1D9B TMEM65 NKX6-2 COX7B RABL3 REEP5 SRPK1 TCF12 FEN1 MBTPS1 GTF2A1L WDR18 NOTO TADA2A DHX29 GNB4 DNAJB4 NRP1 DIPK2A STXBP6 BRWD1 CHN1 PPFIBP1 CSTB TVP23B NUP133 TEX12 FAM171B MAPT TENM3 SMOX SMAD3 CRELD2 UTP18 NELL2 BLTP1 GSTO2 FOXN2 IPO7 ZDHHC6 COL9A2 GLTP SLC16A3 MMD IPO8 STRADA EIF4H GADD45B NXNL2 EXOC2 PLPP6 EIF2B1 R3HDM1 SDHC MAPK8IP3 OSTC VPS13C EDARADD NDE1 FKBP4 TMEM158 HERC1 FGFR3 PHF21A NUP155 BRD7 SLC25A10 C8orf88 RNPS1 DNAAF11 NUP42 TBC1D2 SSBP2 ACTB FMNL2 LMAN2 HACD3 KGD4 KATNAL1 RPS6KL1 ST8SIA2 C3orf70 HK2 MAP1B TMEM144 ARIH2 TECPR2 CASK CRIM1 DBF4 VAV3 SLC25A5 MTMR2 EGLN3 MT-ND1 NEK1 KCNJ2 EIF4A2 ATP2B4 IL6R MIMS2 HIPK3 EXOSC10 RGN FAM13B UTP23 DTD2 RAN SPATS2L MYCL LSM3 HNRNPA3 EIF2AK3 SIVA1 PRRG1 ECPAS ABHD17A PLEKHM2 LDHB RBM46 HSD17B12 DLL4 TMEM167A CPE CYCS SMC1B DCXR DMTF1 SSBP1 TRIM71 TAF1A SNX17 HM13 PRIM2 HOOK1 CD82 HHIP PRKAR1B MAPDA NCOA6 LAPTM4A HES4 TDG PAPSS1 SUSD1 NRG4 RASD1 CEP112 CCDC167 DIO2 EIF2S3 AP3S1 ZNF518A NEFM EIF5A2 TSEN15 EPCAM ZYX LAMA5 VPS4B FBXO15 LY6E ZNF706 PALB2 PSMD4 SINHCAF DLX1 PGR JPT1 ALDH4A1 RMI2 MIA3 MT-CYB CABP1 ICOSLG LAMP2 RPS25 PTPN9 WDR37 PARD3 AK3 MAP7 CDC73 EXD3 PRUNE2 CHEK1 TOM1L1 JAK1 RPL19 LARS1 DSTN ARF6 SWT1 LTN1 CDC26 DOHH RSBN1 SCN9A MTHFD2 ARHGAP42 NF1 GPM6B BLZF1 TFPI2 ITGA4 RPLP0 ATOSA GADD45A QSER1 INSYN2A G3BP2 TTC31 SLC38A2 IBTK SEC62 SLC2A1 RLIM ANAPC10 PCNT DLGAP4 RPL34 NEK6 ACOT7 SEMA5B REC114 EPHA7 MTAP SCPEP1 TOX2 TPM3 HYI TXNL4A G2E3 SLC39A6 YPEL5 PRKDC MRPL12 ME1 ERBIN DNAJC7 DIAPH2 STAT5A TPR ACTA1 MMACHC AMD1 CLCN5 TGFB2 PRTG CPT2 CMSS1 RHEB DMRT1 SALL1 FKBP15 NR2E1 NKD1 TMLHE GTPBP1 NPB RIPK2 BRCA1 NKAIN2 MRE11 AMDHD1 CFDP1 CD63 SLC25A6 TOLLIP RPL3 FOLH1 CNN2 ARID5B ERBB3 EIF3D MAFA CALM2 CYFIP1 S1PR1 MTSS1 PLPP1 IGFBP4 C8G SCFD1 HERC3 KIAA0930 RND3 AP1S3 PLEKHA5 COX7C CAPRIN2 SMPD2 CDH2 ZDHHC9 ATE1 DRAXIN EHD2 FKBP3 RBFA OAT TEKT1 PCTP ATP6V0C ATP5MF SOX9 DBX2 GNG4 PIM1 GOLGA3 UQCR10 CDX2 RBM38 RANBP3L CACNG3 GRAMD2A MRPL41 TMEM123 DCLK3 ACP6 CC2D2A HYAL2 CDC23 SKIC3 DRC8 DENND2A ZNF292 CDC34 MEAK7 SUMO1 ITSN2 SLC10A7 ADK SMARCC2 HS3ST1 VAPA APPL2 WASHC3 NBAS DST YWHAH SUPT3H RPL36AL CLCN6 RNF126 INTS12 MRPL45 CERS6 EPHA5 SLC25A43 ARHGAP17 DNAH10 NSA2 TMEM38B CDV3 CEP250 CASP2 NIP7 MFSD2A SLC25A39 GSTA2 SLC30A4 SLC1A4 HNRNPA1 SMARCA4 BCL2L10 TWF1 OSBPL8 TTC3 HSF2BP PGD CGNL1 SLC37A1 TMC7 PHF6 HNRNPU GAPDH CCDC28A GABPB2 SPECC1L IGF1R C3orf38 WAS OGT LONRF1 UBE2G1 FASTKD4 EIF4G3 MACROH2A1 RARRES1 SPTY2D1 POLR2E CSRP1 NKX1-2 IDNK PLIN2 NR2C2 MCRIP1 TIMM10 SSR3 LMO4 PLIN4 LIN28A PCSK2

Column: mmc4.xlsx-Sheet1-Table_S3_List_of_significant_cell_cycle-specific_DEGs_in_male_and_female_PGCs_isolated_at_E2_5_E6_and_E8
Caption: Supplementary data 4
Genes (35): RANGAP1 SLBP WDR76 CKAP5 UNG POLA1 RFC2 CTCF ANP32E MCM6 DSCC1 CDK1 FEN1 G2E3 MSH2 DLGAP5 PCNA CASP8AP2 NASP CHAF1B LBR TTK ECT2 RRM2 HELLS USP1 UHRF1 CDC6 MCM5 POLR1B JPT1 CKS1B NUF2 CDCA7L TOP2A

Column: mmc11.xlsx-E2_5_vs_E6-Table_S10_List_of_significant_TFs_identified_by_pairwise_comparison_commonly_male-specifically_or_female-specifically_between_the_PGCs_isolated_at_E2_5_E6_and_E8
Caption: Supplementary data 11
Genes (57): NKX6-2 PITX2 POU2F1 GTF3A SETDB1 LIN28B SMAD1 KLF6 SP5 ID3 E2F8 SIX3 HIVEP1 TFAP2A NOTO ZNF292 ID4 ZNF512 SOX9 SALL1 SMARCC1 MYF6 HES4 RBPJ RLF BHLHE22 SRF HMG20A ETV5 TCF7L2 LITAF ARID4B MIXL1 SALL4 FOS YBX3 BARX1 YBX1 ATF4 DMRT1 PAWR GLI3 ZNF644 RARB NFYB HMGB2 EOMES MSX1 ZNF608 SNAI1 ZHX2 ETS1 HES5 HESX1 CARHSP1 ETV1 HHEX

Column: mmc11.xlsx-E2_5_vs_E8-Table_S10_List_of_significant_TFs_identified_by_pairwise_comparison_commonly_male-specifically_or_female-specifically_between_the_PGCs_isolated_at_E2_5_E6_and_E8
Caption: Supplementary data 11
Genes (109): ID1 SETDB1 ZNF608 ZEB1 TCF7L2 LITAF KLF7 SMAD5 DLX2 DMRTB1 DMRT1 ATF4 HMGB2 RCOR3 CSDE1 SP3 RAX ZNF512 ID3 NFYB MYC TOX3 NR6A1 DBX2 TP63 NR2E1 ID2 ZFHX3 TBX2 SMAD1 MXD4 MLXIP SP5 HES5 IRF6 NKX2-3 AEBP2 MAFA PITX2 ZHX2 TFAP2A MLLT10 XPA NOTO YBX1 ZNF518A PGR SOX21 SALL4 DLX5 CARHSP1 ZNF800 ETS1 EBF3 RREB1 SUB1 ZNF644 MAFK YEATS4 LEF1 HHEX PREB YBX3 BCL6 DNAJC1 SALL1 POU2F1 ETV1 HESX1 ESRRG GLI2 RFX3 NCOR2 SNAI1 FOS EBF2 BHLHE22 HIVEP1 FUBP3 ZBTB38 TMF1 NFE2L1 NFIA ZEB2 BARX1 KLF6 ZNF518B NR3C2 THYN1 MYF6 RXRG MSX1 OTX2 ETV5 EOMES EBF1 SMARCC1 IRX6 NFX1 IRX3 TFEB GLI3 MIXL1 CREBL2 ARID5B ZNF704 MTA1 SIX3 LIN28A

Column: mmc11.xlsx-E6_vs_E8-Table_S10_List_of_significant_TFs_identified_by_pairwise_comparison_commonly_male-specifically_or_female-specifically_between_the_PGCs_isolated_at_E2_5_E6_and_E8
Caption: Supplementary data 11
Genes (47): SMAD5 ETV5 RUNX2 NR2E1 NR3C2 SIX3 TCF7L2 NKX2-3 NKX6-2 SP9 ESRRG FOS ZFHX4 SALL4 SRF HHEX ZNF518B MSX1 MYF6 MAFA LIN28A RCOR3 DLX5 HES4 ZFHX3 ID4 ZEB2 SOX21 ID1 ZBTB38 ID2 SOX9 LITAF CNBP RFX3 ID3 OTX2 DMRT1 SCX DBX2 PITX2 ZEB1 HES5 ARID4B SALL1 DLX2 NFIA

Column: mmc9.xlsx-E2_5_vs_E6-Table_S8_List_of_significant_DEGs_identified_by_pairwise_comparison_commonly_male-specifically_or_female-specifically_between_the_PGCs_isolated_at_E2_5_E6_and_E8
Caption: Supplementary data 9
Genes (234): MT-ND3 DMRT1 TMEM167A CHRNA4 MBP HES4 KCTD2 MYF6 SEMA3F ITPR2 CDH10 MYLK NKIRAS2 KCNA3 GTF3C5 SLC10A4 RHOU TMEM50B NMRK2 LDHA CACNA1G CSNK1E RPL3 FZR1 SPARC AGRN HDGFL3 NUF2 FGFR3 KCNK5 ERLIN2 ASZ1 F2RL1 YBX3 SEMA6A AMY1A ATOSA EZR COX5B LAP3 SALL1 SALL4 DCPS SPRY2 GLO1 FOS SENP6 CFC1 STK31 HBZ CKAP4 NEDD8 KAT14 MBTD1 PLXNA4 EPHA5 CBX1 TJP2 ISOC1 GJA1 GNG2 MIMS2 TDRD9 WAS VSTM2L MPZL2 WNK2 CTXN2 LY6E COQ9 SRF TM7SF3 PPP1CB LMF2 EGFR CLDN1 MAEL OSBPL8 UNC5B SLC25A25 TTK YBX1 SNAI1 NUCKS1 TIMP3 CD82 SPECC1L NFASC FABP7 KCTD8 SGK1 KIF2C MTO1 USP49 PCP4 MAP6 URI1 RAB33B DNAJB2 ETV5 IL17RD NT5DC2 SPDYA BTBD7 MYL6 SVIL IPO13 TMEM37 CILK1 SLIT2 ETS1 PRKCD PCBD2 TMEM237 B3GNT4 SLC2A14 NTS ZFAND2A SRPRB TMEM132C NKAIN4 SYNDIG1 CACNG3 PPP1R14B SART3 BRD2 TOMM70 TMEM258 SERINC1 CCNB3 LBH BUB1B SMARCA2 PLPPR3 PMEPA1 HHEX NRXN1 EOMES HAUS6 HNRNPU SIX3 CACNA1D ID4 JUP COL4A1 CARHSP1 DRD4 TMEFF2 DNMT3A USO1 GABARAPL1 SLIT1 ATF4 TMSB15B RAMP3 NDUFB7 GPX1 GLI3 SFRP1 PALD1 MT-ND4L PODXL API5 MMD SP5 TMSB4X JAM3 HNRNPM HMGB2 YAF2 ETV1 CD63 SLC29A4 STRN3 EAF2 HBA1 SOX9 LASP1 LAMB1 DMD TOLLIP GM2A KHK NRK NDE1 SPON1 PCBD1 SCG5 TCF7L2 HBE1 OGDH GNG10 IL1RAPL2 ITPR1 EPCAM RDX GTPBP10 HES5 IPO7 SETDB1 CDH20 NKAIN2 FMR1 MIDN ARL8B GLUL RASSF2 FBXO46 WDR5B NOTO INTS9 SLC36A1 TFAP2A ACVR2B CANX CSNK1A1 NOLC1 BHLHE22 HSPD1 CIB4 ABRACL EOGT PTPN2 TXNIP PLPP1 HMGN4 SCD GAPDH GAP43 ARHGAP17 SEMA5A PDLIM5 WLS TUBB4B

Column: mmc9.xlsx-E2_5_vs_E6-Unnamed_8
Caption: Supplementary data 9
Genes (339): HESX1 LARP1B RBFOX2 BNIP3 LNPK SQLE UBR5 TBK1 RND3 ICOSLG WASF1 DGKQ STAM DCUN1D3 DNAJC5 EDNRB ACE AK5 CERT1 CEP162 MCRIP2 PIN4 WDR18 PCNA EPC2 STAM2 POLE4 PHF13 HSPA4L MOCS1 KIF27 NEK1 NHP2 TOMM6 ZNF598 COQ3 TIMM13 RNF170 PCCB LIN28B H1-10 MARCKS MIB1 CRLF1 ZHX2 PLEKHA8 HTATSF1 UBXN7 ZNF292 SLK ERP29 PNLDC1 RFWD3 LRRN1 NEFM SINHCAF TBC1D14 CAPRIN2 KIFBP OAZ1 TERF2IP RHEB NMRK2 RASSF3 CUL4B DHCR7 LPGAT1 CTDSPL2 TRMT11 STX3 RBPJ CYB5R1 WAPL PHF6 LONRF3 SFT2D2 PAWR ACSS2 SNAP29 JPH1 PDE4B PHB2 ESCO1 NUDCD1 CCNA2 ATG10 NARF GLTP MSX1 NME3 TPRA1 CCDC50 UBE2J2 DPP10 PGK2 EIF4A2 TMEM161B TMED10 SLC35B1 SPATA6 FRA10AC1 REV3L TENT5A HEXIM1 SDK1 NMB TJP1 MID1IP1 SURF4 SNRPC SAT1 CDK7 ZBTB41 POLR2K ATP11C RSRP1 HMG20A AKIRIN2 BCOR CHTF8 RPA1 R3HDM2 SLC16A3 SPRTN GADD45B TRAF5 C4A POLR1B CDK2AP1 PITX2 E2F8 OMA1 PDCD6IP MRPL12 CDR2 TRAPPC3 IQGAP1 SMARCC1 SPTY2D1 AK6 CLCN7 SUMO2 FERMT2 SNX30 WDR59 GYG1 AKAP12 ATP6AP2 DUS1L ZRANB1 HOOK3 PRKAG1 RARB MOV10L1 ARFGEF1 LAPTM4A EIF4E MALSU1 SAAL1 ATP1B1 NAB1 CAPN11 PITPNB CCNYL1 NCKAP1 SMAD1 IFNGR1 GPAM RLN3 CRIP1 CDK2AP2 OGG1 GLP1R DNAJB9 EIF3H DTD1 MT-ATP6 ATP6V1A DLAT RMI2 DBI ZNF608 GOLIM4 GPM6B EPS8 PSMC6 PDGFA COQ8A EMB AKR1D1 MYO1B RLF CDC42BPB POU2F1 ACSL3 AP2S1 RPRM HS2ST1 GPR162 PLIN2 STK38L SKIL FBXW5 TRIM33 ZNF451 GLS2 IVNS1ABP TK2 DCLK3 PIP5K1B SETD7 HSPA2 STRIP1 FADD PCBP2 WAC ERBB3 PDK1 NKX6-2 CLGN NFYB POFUT3 CBLN1 MTPN COX7A2L EGLN3 TRIP12 ABCB11 RNF7 VIRMA KIF5B UBQLN1 IFT74 REXO1 CBR3 ENOX2 FAM199X DUSP1 PCGF3 EML3 BNIP2 FDFT1 SRBD1 PNPLA8 BARX1 HIVEP1 BTG2 TBC1D8 ELOF1 EIF5A2 NUB1 CDK6 TLK2 WDR77 KCNN1 ATF7IP TLK1 EIF2AK3 CDKN2AIP PDIA3 GTF2A1L CYP26A1 NNT SRSF4 SPAST BIRC5 RAD51 GSTM3 LYSMD3 TENM2 ODC1 CTSZ ARID4B FN1 MRPS14 ALG6 PLCG1 SERINC5 PANK3 JAK1 TTYH2 UNC13B MIPOL1 TFPI2 INPP5A GDF3 ESYT3 TMOD1 VPS36 LARP4B HABP4 CCDC88C CHD7 ARHGAP12 SLC35B4 ASPNAT ITGA6 NFKBIA EXOC2 GEMIN5 SLC25A22 XPC TXLNG COPS9 TGFB1 MFGE8 SGPL1 WDR43 MT-CYB AP1B1 LUZP1 MLLT3 CARMIL1 IPO9 PACSIN2 PAK3 SMOX BPNT2 MN1 APRT RAB11FIP4 EFNB2 ARHGEF39 GTF3A CCNG2 COL5A1 USPL1 CLTC ACAD9 PSMD11 CNOT6 SYP MT-ND2 RIC8A MAT2B ELMOD2 NUP54 ARRDC3 MIXL1

Column: mmc9.xlsx-E2_5_vs_E6-Unnamed_16
Caption: Supplementary data 9
Genes (143): SIRT5 METRNL PCMTD1 PCM1 CHL1 FKBP14 ARL2BP FIBIN NPY2R DAZL ADGRL2 ESRP2 SH2D6 THOP1 UHRF1 HSPB9 NAA15 NPTN YPEL5 KALRN RAB15 ITGB5 CD24 BRCA1 PTTG2 TEN1 BZW2 VTN ARF4 TNFSF10 HTRA1 KIF4B ATP6AP1 ANK2 FABP3 PRRG1 RNASEK NCS1 WDR1 CHMP2A TFRC RUNX1T1 GNB1 CCNI CENPE BRINP1 NTNG1 TBXA2R MT-CO2 TUBA1A MAP1LC3A POP5 CCDC6 RAD21 TPX2 LAMP2 ZNF512 COMMD3 CBLN2 FGF13 MT3 LPAR2 NUP42 SDHB GSTM2 SET HTR7 HORMAD1 NBL1 SDC3 ZNF644 BMPR1B BAG3 ZFC3H1 ATOX1 CDV3 SDCBP GCHFR ANXA2 POLR2B LGMN ACTA1 MRPS22 GPC4 KIF15 SERPINI1 VPS26A LIN7C SMC1B FKBP11 XPO1 SCAMP2 PLAC8L1 NPL BASP1 DYNC1H1 KLF6 NIPAL1 CGNL1 NCSTN BLOC1S6 GIT1 NAV2 PHF14 SEC22B ANP32E SHISAL2A CA10 TNNC1 RASGEF1B TDRD15 CCDC186 CDON SYT11 DIPK2A RPP30 MYL12B CACNA2D1 DUSP6 COMMD2 SERBP1 FUT9 TUBB2B CHCHD10 ARFGAP1 COMMD7 PAK1 HOMER2 COX14 LITAF TESC FAM168B BBIP1 SKP2 BLOC1S4 PTGES3L MPZL3 COL3A1 ID3 RUVBL1 TRIM71 MRAS TPST1

Column: mmc9.xlsx-E2_5_vs_E8-Table_S8_List_of_significant_DEGs_identified_by_pairwise_comparison_commonly_male-specifically_or_female-specifically_between_the_PGCs_isolated_at_E2_5_E6_and_E8
Caption: Supplementary data 9
Genes (667): ISOC1 SPECC1L GTF2A1L CA10 OST4 GJA1 RAMP3 ATOSA ATOX1 GLRX3 KCNA3 RABGAP1L TIMMDC1 MRAS DNAJB2 NFASC JAM3 TOMM7 AURKA SPRY2 G3BP2 OSBPL8 DAZL GNG10 YTHDF2 RAI14 UNC5B MYL9 TOP1 TMOD1 IFT74 MYL12B SYNGR2 FZR1 DLX2 UFM1 TAB3 EIF4EBP2 UQCRQ DOCK2 FAM174A ATP1B3 SGK1 TMEM50B RDX KRAS PLAC8L1 DYNC1H1 SLC10A4 MIDN MAP1S RBM46 IL17RD HMGN4 SFRP1 MOB2 UBE2V1 CCDC88A KCNK5 SYT11 SSBP4 BUB1B ASZ1 PGM1 GPC4 DRG2 RALGPS2 YPEL5 SMC1B TOX2 COX14 DYNC1LI2 GLUL CDON SAXO6 REC114 PIM1 METAP2 TLK1 PTHLH DSP SLC16A1 RAD21 SIRT5 XPA HBE1 PODXL SART3 ZNF451 ETV1 POU2F1 CCNI NTNG1 NPY2R IQGAP2 TPPP HMGB2 NDUFA2 BAG3 ADGRG1 GLO1 ASB16 RTN1 CHCHD10 LY75 OTUB1 CD47 NRXN1 POLR2K PALD1 PCBP2 ARFGAP1 CEP250 CGNL1 SEC31A TMEM65 KIF2C SLC39A3 TDRD9 CARNMT1 TPR SEC62 PKLR RAB33B ANK2 SALL4 DKK3 MIMS2 EXD1 LMO4 CBR3 ID1 ZMYND19 CUL4B NPM3 FIBIN TMEM35A NAB1 ITPR2 CACNG3 LPAR2 RHOU TFPI2 PUS1 NUBP2 USP49 DAG1 UNC5C RAB6A BLOC1S4 MINDY3 FUT9 TBCA LLPH AP2A2 KAT14 EFNB1 ANXA2 ZNF518B DNMT1 SLC2A14 ATF1 ROMO1 CDH1 USO1 SUMO1 NRK SCRN1 PHF21A ATP6AP1 BRCA1 MICOS10 IER3IP1 CDCP1 TVP23A MARCKSL1 LMF2 BSG SPARC TMEM132C RUNX1T1 AMY1A ORAI1 PYGL HTRA1 GLTP EZR CARHSP1 CLTA G2E3 ORAI3 SPRTN BASP1 EP300 COQ3 EOGT SHTN1 API5 CCP110 MAFK TJP2 COL3A1 VTN SLIT1 MAFA ZFC3H1 CNN2 WAS PLXNA4 CD24 PMEPA1 TNFSF10 LBH CEP15 MBTD1 CACNA1D FBXW5 LRRC59 CXCR4 DLAT SPCS3 ERBB3 TPRG1L AGRN FAM89A YWHAB CALR QPCTL OAT CACNA1G ATP5MF GTF3C5 IL1RAPL2 RTCA TOP2B ORC2 MIA3 PLCG1 CSTF1 KIAA0930 SDHB SALL1 MSL3 SETDB1 NOTO FTL SLC25A6 FMR1 CARMIL1 SENP6 HOMER2 CCDC112 NKAIN2 RASSF3 TAX1BP1 BZW2 DIAPH2 GAP43 WNK2 PRRG1 RNF170 PTS EOMES FKBP11 PLOD2 MTSS1 LIN28A ZNF106 MMD CLDN1 CKAP4 EGFR HIBCH RASSF2 TRMT11 FGF13 CSNK1A1 RMI2 PTTG2 CDC42 MYCBP2 JAK1 HDGFL3 NEDD8 ALKBH5 AGA KIF5B CYRIA LRIG3 BMI1 CSNK1E CILK1 TCF7L2 HBA1 PCCB UFSP2 SRSF4 CLSTN1 CAPN11 GM2A NT5DC2 CIB4 LASP1 DPYSL2 GBF1 RPP30 ASNS ARHGDIA SLC36A1 HHIP SDC3 LITAF PLEKHA5 CLCN7 NELL2 NUCKS1 CTH IPO13 TMEFF2 MYL6 CPE MIPOL1 SCOC METRNL SVIL DCPS CALCA MRGBP TPST1 NEK1 CTXN2 CFAP36 NKAIN4 TWF2 NHP2 VCPKMT SH2D6 SEC22B CDH20 SNAP29 FAM199X CHL1 PLPPR3 EMB EPB41 PDE10A UBE2D3 SPDYA LIN7C SOX21 LY6E UQCR10 FBXO22 ACTB SRPRB ESRRG PLS3 ACBD5 PDGFA STK26 TIMM10 GSDME CROT LDHA TMEM258 ZFAND2A CADM1 CHD7 ESRP2 TPM3 SMAD5 CHRNA4 HSPE1 HAUS6 B3GNT4 BCL9 ATP5MK FASTK ASMTL OGDH RAB14 DDX47 TKT NPM2 C8orf88 VPS26A COL1A1 TRUB1 VPS4B ABRACL CCNJ ARHGEF9 DMRT1 CLGN PAK1 COL9A2 SAR1A CCDC186 TAPT1 NPL NDUFA1 HNRNPM CRIP1 VSTM2L EIF3J MAP6 CPLANE2 RAB15 HP1BP3 WDR1 EXOC3 RETREG1 CDC34 SPAST MIB1 DBX2 SCAMP2 PCBD2 MRPL27 AKAP12 MT-ND4L MOV10L1 AP1S3 PMEL TPRKB MDK TSPAN6 RAX NIPAL1 NRG4 TMCO1 EPCAM ADSS2 GDF3 CCNB3 EIF4G2 PGR GNG2 GALNT6 TRAPPC3 SERINC1 ETV5 CFC1 IQGAP1 CCDC6 SUMF1 TOX3 RASSF9 CBX1 RNF111 BLOC1S6 SPON1 TRIM71 UMPS MDFIC TUBB2B SLC30A5 RAB11FIP4 EIF4EBP3 JMJD6 BTBD7 ALG6 GPD2 ATP2B1 NUB1 PDGFD BBIP1 COX7C VAV3 KCTD8 CBLN2 CCDC88C CBY1 SRGAP1 SCD NDUFB7 COMMD7 ATP10D SKIC3 DNAAF11 FBXO46 DNAAF4 PPP1CB MRPS12 ERLIN2 MYF6 HSD17B12 ARPP19 SOX11 MPZL3 PSEN1 TDRD15 LMAN2 CLN6 DIPK2A CALML4 TERF2IP EAF2 DMD SEMA6A SURF4 SYNDIG1 AIG1 VPS13C DNAH10 PDCL CRLF1 VIRMA POLR3K NTS P4HA1 SNRPN GIT1 TBXA2R GPN3 ACTA1 GNG4 STK31 NECTIN4 ITGB5 PTP4A2 TOMM70 HORMAD1 TTYH2 SHISAL2A MPZL2 CNOT12 ELOF1 INPP5A SMARCA2 BHLHE22 GLI3 HHEX TMEM167A COMMD3 PHF14 DBI DCPH1 PI4K2B RYR3 PLIN4 TMEM37 PFKP COL4A1 AK6 FNBP1 NPTN TXNIP EPHA5 EXOC2 DCLK1 VRTN CHN1 HABP4 TUBA1A TAX1BP3 PTPN2 NKX2-3 MEX3A DUSP19 SEMA6B ID3 SLC25A25 TNNC1 CEP170 NFX1 SLC29A4 TESC MTA1 MTHFD2 GCHFR UBA52 ZNF644 HBZ IFRD1 HES5 DPYS PTGES3L SELENOI PFKL GABARAPL2 MAEL VOPP1 MTPN ATAD2B TTK WLS CD63 AIP JUP SUCLG2 SEMA3F RAP1B POGLUT1 PCBD1 GTPBP10 SEC61G PITPNB LDHB HSPA8 LYRM2 SLC35E3 DNMT3A COMMD2 TFAP2A PPP1R14B SSBP2 NBL1 DRD4 ITPR1 SEPTIN9 ID2 GCC2 S1PR1 FAIM NEGR1 TEX12 TMEM150C LSM5 NUF2 UHMK1 FGFR4 MFGE8 MYLK PDLIM5 DAD1 XPO7 ZBTB38 INTS9 FKBP14 PARD3B REEP3 MAP1LC3A CD82 RNF7 POLR1B PLPP1 ACADL SCG5 TMSB15B ARHGAP17 DYNC1LI1 NADK COX7A2 LAMP2 MTO1 CDKN1B TUBB4B COX6A1 ADGRL2 CSRP1 MT3 RPL38 ZAR1L FGD3 SP5 DUSP6 HTR7 TSEN2 SEPTIN10 SGPL1 TMEM237 CRELD2 TIMM13 DNAJB14 PCP4 TM7SF3

Column: mmc9.xlsx-E2_5_vs_E8-Unnamed_8
Caption: Supplementary data 9
Genes (651): EBF3 GJB1 DHX40 ATP5ME SECISBP2L TUBA1B ITPK1 EDRF1 PSMD14 MSH2 MLLT10 CRACR2B DTD2 B3GNT5 DPP10 SUPT3H BRD10 NCKAP1 GABRB2 B2M UBXN7 LSM8 FRA10AC1 MLXIP TOMM22 SFR1 HDAC3 MT-ND3 RARG PRKAG1 CD38 RNF20 AMY2A TK2 SMIM3 KMT2C NNT IRF6 MYO1B ZUP1 DLL4 PTPRS ANKIB1 SIAH1 TPD52 ZRANB1 SIGMAR1 NUP210 ACVR1 BBS7 IPO5 PHPT1 CPM CCNA2 HSD17B10 BCOR ERBB4 TMEM223 NME3 SMC3 SESTD1 MBP P4HB FYN ESYT3 RPIA PTPRK MTCH2 MT-ND6 SNRPC CDK17 IFIH1 SLC35B4 STAM2 MAP4 CCNYL1 PRPF19 ZNF800 RPRM NEMP2 CHPF2 TRAF5 OGG1 FRRS1 EHHADH POLR2F ABCB11 TM9SF3 RNF41 HERC1 MGST1 PRCP SLCO4A1 RALGAPA1 NCOR2 SREK1IP1 CEP350 NR2E1 SLIRP KLF7 NANOS1 PLXNC1 DNAJC10 BRSK1 MN1 MORN4 MTHFD1L MRPL39 ALDH7A1 DRC8 PTPN9 CDH2 MCM3 ZEB2 ZFYVE9 STMP1 SERINC5 ADAM12 SERTAD2 PTGR1 PLPPR1 GLCCI1 PIGS COPZ1 ARL9 AP2M1 SDK1 TRA2A DNAJC24 EDNRB RCOR3 BTC NPEPL1 COXFA4 REPS1 C4A COX5B KCNN1 NSMCE2 TK1 LRP2BP DMRTB1 RFT1 CFLAR DNAJC5 YTHDF1 CMAS NDUFA6 SNX30 PKP4 TMEM41A TRIP12 BCCIP RBP5 KCNK12 CS ZDHHC9 PSMD11 DDX17 IL6R RREB1 CC2D2A PPIP5K2 SPATA6 ACOT7 PANK3 FAM13B ACE XPO5 ATG10 SGK3 SYNM MYC ZBTB41 TMF1 TBK1 H1-10 TIMM50 ZNF598 AKR1D1 PSMG4 NEK3 GPR162 TSPAN13 MTMR6 PDZD11 KIF18B ARID5B KDM7A RRP15 MAPK8IP3 LYRM4 PNPLA4 SF3B6 SMG1 THNSL1 CUX1 TTC39C LARP4B PAPSS1 SIX3 CHST15 SPAG9 ARHGAP18 LCA5L ETS1 MAP7 PLCL2 TNRC6A CKAP5 ARHGEF39 CUL3 NDE1 CYB5R1 UBE2J2 PRUNE2 TP63 TPRA1 HEXIM1 UACA NHSL3 MXD4 SYP REV3L TLK2 NFE2L1 FOXG1 NAA15 AKT2 ABRAXAS1 DIP2C SWT1 KIDINS220 RAD54L2 MRPL40 MYL12A GRK4 KDSR LONP2 BSDC1 LARP1B CHMP2A CDH10 ITGAV APLF TBL1XR1 BDP1 FN1 ANKRD52 RPAP1 PFDN6 KIF1A GSTO2 EBF1 TFEB ARG2 DDX51 POT1 TOMM6 IRX6 ARHGAP42 PHACTR3 CCPG1 TCF20 GPR160 CENPP FAM149A SFT2D2 CA9 CBLN1 MYO5A GOLGA4 CCDC171 CRTAC1 IPO9 VPS36 FMNL2 SUSD1 DCTD CCNG2 GNPDA1 VEGFC TMPO S100A10 UGGT2 CDC42BPB CFD GLP1R WAC LYSMD3 GCAT TMEM144 DCTN5 PLEKHA8 MED7 ITGA4 PDSS1 LSM3 LGALSL SSBP1 WASHC5 CDKN2AIP ARL6IP5 MGAT3 SCAPER TRA2B HLCS NR3C2 RAD9A PIK3R5 VCAN SUV39H2 C1GALT1 AGPS RABEP1 CEP162 NEK7 ZHX2 ATP6V1A HIVEP1 CDC26 SLC39A10 AEBP2 MTG1 COL4A2 SLC25A22 UBL5 ZMYND11 RNASEH2A AGPAT3 EWSR1 PGD RYK DSTN TXNL4A TGFB2 CDK7 SNAI1 LPGAT1 FLNB FLAD1 PRTG TBX2 SREK1 NEDD4 ARFIP2 UBE2E3 TAF1A CISD2 KCNC4 ECI2 RRM2B KIF26B MED27 GEMIN5 SLC25A32 PARP9 DPH5 TMEM240 COX7B GRID1 TLN2 ARHGEF7 ZYX SPATS2L DTD1 FZD3 CAST ZEB1 AIDA NOLC1 KARS1 HTATSF1 SDHC PCNA GSTM3 CEP112 AGXT2 PPIF SLC66A3 IFNGR1 FAF2 ACSL3 CDCA7L KIF27 SLIT2 PPP1R9A GPATCH4 MTAP BMP2K ABCF3 ADD1 USP13 CCDC18 TMEM68 WAPL CAMSAP1 FAM241A HESX1 SRPK2 MIF HS1BP3 COMTD1 NPB RRAGC MET PSMB6 RNF103 ADK SEMA5B DLX5 XKR8 SQLE NFIA IRX3 DZIP1 PIN4 LONRF3 YTHDC2 IGFBP2 SEC11A PHF2 TPM2 TANGO6 GLDC PIK3C3 MOCS1 FER QPCT AK1 EED MT-ND5 ATP5MJ HYPK UTP18 NUDT19 SFXN1 ARFGEF2 ELMOD2 RWDD4 SORBS2 RGS14 BARX1 UBE2O SLC44A3 TTF1 ASS1 SLC39A11 THBS1 ITM2C PSMD6 KMT2E GSTM2 SLC18B1 GBA2 MAT2B TTYH3 MAP4K5 RGS3 PLOD1 PREB NHSL1 TBC1D8 SMU1 GNPDA2 DOHH ZNF608 PRKD1 TAF6L ARFGEF1 VAMP3 TRMT44 UROS HPCAL1 EPS15 EIF2B2 FADD MACROH2A2 LRRN1 BRWD1 RMI1 EBF2 METTL25B ENOX2 P4HA2 RRBP1 BCAP31 ATF7IP RWDD2B GADD45G PRKG2 PSMA7 MRPL19 G6PC3 MT-ND1 CDC6 SUB1 ARHGAP11B NMRK2 KTN1 NRN1L RSPH9 TTC3 TRIM33 HS2ST1 DGKQ COBL DAB2IP CCNE2 MAP1B OSBPL5 PARP1 MGAT1 CSTB ZFYVE1 ACVR2B NOB1 PANK1 AP2S1 DNAJC13 EPHA3 C9orf85 BPNT2 NKAPL PAK3 GRIA2 MIXL1 FMC1 BCL6 ABL2 SFT2D1 SPR ARL8B RFX3 SMIM20 XPR1 NDUFA13 TIMM44 CNN3 NCOA6 PPIL1 FKBP3 RNF11 STUB1 TDRP NDUFB3 TSLIG3A USP37 BTBD17 CDK5RAP3 RPS6KL1 PREP VCF1 ME1 RAE1 UBR5 OSBPL1A PENK PDCD6 HSF2BP TENM3 SERPINB6 ARPC5L F2RL1 WDR59 FEN1 GPX4 FAM3C SLC37A4 PMVK FCHSD2 RDH10 FNDC3A H2AZ1 SMARCC1 CCDC43 NBAS GSTA2 SNX4 CCDC191 TRIP11 ESCO1 LEF1 BTBD8 ZFAND5 DCLK3 UQCR11 SAAL1 FUCA1 CHTF8 RRM2 STRIP1 PNPO ADD3 COL5A1 MT-CO2 FGF12 POFUT3 M1AP TUT7 AK5 ABCC1 AK2 PDCD6IP RPA1 MCM6 NTRK3 NIP7 EPS8 PCGF3 DST KIFBP TLE4 CD320 SETD7 ATP11C SMAD1 RAB24 TMEM63B GPAM NFYB CPNE3 YEATS4 SCN9A NR6A1 HSD17B4 BNIP3 THYN1 PNPLA8 EPS15L1 APIP AK3 PSTK TMEM255A CAB39L MKNK1 REEP5 YWHAH UQCRC1 PRSS12 PARD3 PKIB KGD4 AUP1 AXL GRAMD2A ZDHHC23 EPHA7 MACROH2A1 TVP23B ARRDC3
